Paper: PMC9362915 (part 4 of 8)
Gene lists read by software from the paper's tables and supplementary files (Rummagene). Names were converted to human gene symbols, whatever the organism studied; row order is not kept.

Column: pone.0272017.s003.xlsx-Day5_1_4_Bottom_D-LARS2
Caption: to regulate them. A full list of genes for each path is provided in **S3**  Tables of genes in each path of the Adrb2+/+ SMARTS model.(XLSX)  Click here for additional data file
Genes (430): ABRACL, AHR, AICDA, AIFM1, ALMS1, ALPL, ALYREF, AMDHD2, ANKLE1, ANLN, ARHGAP19, ARHGAP33, ARPC4, ASB1, ASF1B, ASPM, ATAD2, ATAD5, AURKA, AURKB, B9D1, BARD1, BATF3, BCAT1, BIRC5, BLM, BLMH, BORA, BRCA1, BRCA2, BRIP1, BSCL2, BUB1, BUB1B, CAPG, CAPN12, CCDC34, CCDC85C, CCHCR1, CCNA2, CCNB1, CCNB2, CCNE1, CCNE2, CCNF, CCP110, CD200, CD47, CD83, CDC20, CDC25C, CDC45, CDC6, CDCA2, CDCA3, CDCA5, CDCA7, CDCA8, CDK1, CDK2, CDK6, CDKN2C, CDKN3, CELF1, CENPA, CENPE, CENPF, CENPH, CENPI, CENPK, CENPL, CENPM, CENPN, CENPP, CENPW, CEP55, CEP89, CHAF1A, CHAF1B, CHEK1, CHIT1, CHST12, CHTF18, CIT, CKAP2, CKAP2L, CKS1B, CKS2, CLSPN, CMTM7, COA4, COA6, COQ10B, COQ7, COX7A1, CREM, CRYBG2, CYP51A1, DBF4, DCTPP1, DDX28, DEPDC1, DEPDC1B, DHFR, DHRS1, DLGAP5, DNA2, DNAJC4, DNMT1, DNPH1, DPH3, DSCC1, DSN1, DTL, DUT, E2F1, E2F3, E2F7, E2F8, ECT2, EGFL7, EID3, ELMO1, EMC8, EME1, EML3, ENHO, ENKD1, ERBB3, ERCC6L, ESCO2, ESPL1, EXO1, EZH2, F2RL3, FAM81A, FANCA, FANCD2, FANCG, FBXO3, FBXO48, FBXO5, FEN1, FIGNL1, FKBP5, FOXM1, FSBP, FSTL3, FUNDC2, GALE, GCAT, GINS1, GINS2, GMNN, GNPDA1, GPD2, GPR25, GTF2E2, GTSE1, H1-4, H1-5, H2AC15, H2AJ, H2AX, H2AZ1, H4C16, H4C4, H4C9, HASPIN, HCCS, HDAC6, HDHD2, HELLS, HMGB2, HMGN5, HMMR, HNRNPD, HNRNPLL, HPS6, IER5L, IFI30, IL3RA, IMPA2, INCENP, IPO5, IQGAP3, IRAK1BP1, KCNK7, KIF11, KIF14, KIF15, KIF18A, KIF18B, KIF20A, KIF20B, KIF22, KIF23, KIF2C, KIF4A, KIFC1, KNL1, KNSTRN, KNTC1, LAMP2, LAMTOR5, LANCL2, LIG1, LMNB1, LRR1, LRRC28, LRRC8D, LY6E, LYPLA1, LYRM1, MAD2L1, MAFG, MAGOHB, MASTL, MBNL3, MCM10, MCM3, MCM4, MCM5, MCM6, MCM7, MCM8, MCUB, MED27, MED28, MELK, MIS18BP1, MKI67, MMP10, MMS22L, MNS1, MPP2, MRPL57, MRPS14, MSH5, MTBP, MTFR2, MTHFD2, MXD3, MYBL2, MYL6B, MYO1B, NASP, NAT2, NCAPD2, NCAPG, NCAPG2, NCAPH, NDC80, NEIL3, NEK2, NEK6, NEURL1B, NF2, NINJ1, NMRAL1, NPW, NR4A3, NRM, NSD2, NSL1, NT5DC2, NUF2, NUSAP1, OAF, ODF2, OIP5, ORC1, ORC6, PAQR4, PARPBP, PASK, PBK, PFDN4, PHF19, PIDD1, PIF1, PIMREG, PKIG, PKMYT1, PLAC8, PLK1, PLK4, PMCH, PMF1, PMM1, PMVK, POC1A, POLA1, POLE, POLQ, PPA1, PPHLN1, PPIL1, PRC1, PRDX4, PREP, PRIM1, PRIM2, PRR11, PRR5, PRUNE1, PRXL2A, PSAT1, PSD, PSRC1, PTPN3, PXMP2, QRFP, RAB27A, RAB29, RACGAP1, RAD51, RAD51AP1, RAD51C, RAD54B, RAD54L, RCC1, RDM1, RECQL4, RFC3, RFC4, RFC5, RFWD3, RHBDL1, RIPK3, RNASEH2B, RNPEP, ROM1, RPA2, RRM1, RRM2, RUMY1, S100A8, S100A9, SACK1D, SAPCD2, SCD5, SDF2L1, SERF1A, SGO1, SGO2, SH2D1A, SHCBP1, SHMT1, SIVA1, SKA1, SKA3, SKP2, SLBP, SLC24A5, SLC25A13, SLC27A4, SLC43A3, SLC68A1, SLC9A5, SLFN12, SMC2, SMIM24, SMTN, SPAG5, SPC24, SPC25, SPDL1, ST7, STARD4, STIL, STMN1, STMN2, SYCE2, SYCP3, SYNE3, TACC3, TANK, TBC1D7, TCF19, TEX9, TFEB, THOP1, TICRR, TIPIN, TK1, TLCD3A, TMEM101, TMEM237, TMEM97, TMPO, TMSB4X, TNFRSF4, TNFRSF8, TNFRSF9, TNFSF11, TOP2A, TOPBP1, TOX2, TPI1, TPST1, TPX2, TRAIP, TRIM37, TRIM72, TRIP13, TROAP, TSPAN4, TSPOAP1, TSTD3P, TTF2, TTK, TUBA1B, TUBB, TXN, TXNRD1, TYMS, UBE2C, UBE2S, UHMK1, UHRF1, ULBP1, VMP1, WDHD1, WDR62, WEE1, XRCC2, YDJC, ZGRF1, ZWILCH

Column: pone.0272017.s003.xlsx-Day5_1_4_Center_E-FAM19A3
Caption: to regulate them. A full list of genes for each path is provided in **S3**  Tables of genes in each path of the Adrb2+/+ SMARTS model.(XLSX)  Click here for additional data file
Genes (448): ABCA2, ABI2, ACOT7, ACTG1, ADAM15, ADAM17, ADAM9, ADAMTS14, ADAP1, ADORA2A, AFMID, ANKRD35, ANXA4, ANXA6, AP1S2, APAF1, APLP1, AR, AREG, ARF4, ARHGAP11A, ARHGAP26, ARL4D, ARL5B, ARMC7, ARSB, ATF6, ATL3, ATP10A, ATP2B1, ATP8B2, ATP8B4, ATRNL1, AXL, B3GAT2, B3GNT5, B4GALT5, BATF, BCL2L1, BRD9, C1QTNF6, CABYR, CACNG8, CAPN2, CARHSP1, CASP3, CASP7, CASTOR1, CCDC50, CCNC, CCRL2, CD160, CD244, CD274, CD38, CD44, CD48, CD68, CD80, CD82, CD86, CDC25B, CDC42, CDC42EP3, CDKN1A, CDYL, CEBPA, CEMIP2, CEP170B, CERCAM, CERS4, CHD7, CHPT1, CHRNE, CHST11, CHST2, CIBAR1, CLDN25, CLDND2, CLIC4, CLN3, CNRIP1, COX17, CPD, CPEB2, CPNE3, CRIP1, CRIP2, CRMP1, CROT, CRTAM, CRYBB1, CRYBG3, CSF1, CSRP2, CST7, CTNNBIP1, CTSD, CTSW, CXCL10, CYFIP1, DCXR, DENND5A, DGAT1, DGKH, DHRS3, DKKL1, DMRTA1, DNAJC1, DNAJC15, DSP, DSTN, DTX4, DUSP5, DUSP8, E2F2, EEA1, EHBP1L1, EHD4, ENTPD1, EPAS1, EPCAM, ERBB2, EVI2A, EVI2B, F2R, F2RL2, FAM110A, FANCF, FARP1, FBXL2, FBXO27, FBXO30, FBXO44, FBXW7, FBXW8, FCHO2, FGF13, FHIP1B, FHL2, FNDC9, FRMD4B, FRRS1, FUCA2, FURIN, FUT7, FYN, FZD5, GABARAPL1, GADD45B, GADD45G, GALR3, GAS7, GATA3, GBP3, GCH1, GCNT2, GDF11, GDPD5, GEM, GFOD1, GGH, GLIPR2, GNPTAB, GOLM1, GOT1, GPR160, GPR171, GPR55, GPR68, GPRIN3, GRAMD1B, GRAMD2B, GRB7, GSAP, GSPT2, GSR, H1-0, H1-2, H1-3, HAUS2, HAVCR2, HGSNAT, HIC1, HIF1A, HK2, HMOX1, HRH2, HRH4, HSF4, ICAM1, ID2, IDE, IER3, IFFO2, IFIH1, IFITM10, IFNGR1, IFRD1, IGF2R, IKZF3, IL10RA, IL12RB1, IL12RB2, IL15RA, IL18, IL2RA, ILDR1, IMPACT, INPP4A, INPPL1, INSL6, IQGAP2, IRAG2, IRAK2, ITGA3, ITGAL, ITGB2, JAML, JDP2, KATNB1, KCTD17, KLF10, KLRD1, KSR1, L1CAM, LAX1, LCLAT1, LGALSL, LITAF, LMNA, LMTK3, LPCAT4, LPGAT1, LPIN2, LPXN, LRRC57, MAF, MAN2A1, MAP2K3, MAPK6, MAPKAPK3, MARVELD2, MCOLN2, METRNL, MFSD2A, MID1IP1, MINDY3, MLF1, MLKL, MOCOS, MPZL3, MSC, MT3, MUC1, MXD1, MYL4, MYO1G, MYO5A, N4BP1, NCF4, NEBL, NEK7, NFAT5, NFATC2, NFIL3, NFKB2, NFKBIE, NHSL2, NKG7, NPTN, NQO2, NR4A1, NRBP2, NSMAF, NSMF, NUDT4, OAS3, OGT, OPLAH, OSBPL5, PALM, PBX3, PCBP4, PCGF2, PDE1B, PEAR1, PERP, PFKP, PHF21B, PHLDA1, PIAS3, PLAAT3, PLEKHB2, PLEKHG3, PLK3, PLOD2, PLSCR1, PLXDC1, PLXDC2, PLXNC1, POGLUT3, POLM, POPDC2, POU2F2, PPP1R12A, PREX1, PRF1, PRKAB2, PRKCG, PRKX, PRSS16, PTGER2, PTGER4, PTMS, PTPN13, PTPN22, PTPN4, PTPRE, PTPRJ, PTTG1, PVR, PYCARD, RAB19, RAB8B, RAP2A, RAPH1, RASD1, RASL11A, RBBP8, RECK, REEP5, REL, RET, RHBDF2, RILPL2, RIPOR2, RIPOR3, RNF138, RNF19B, RNF216, RNF39, RNF43, S100A10, S100A11, S100A13, S1PR2, SAMD3, SAMHD1, SCPEP1, SEC24D, SELENOM, SEMA7A, SH2D2A, SH3BGRL, SH3BGRL3, SLAMF1, SLAMF6, SLC12A6, SLC15A3, SLC20A1, SLC25A24, SLC25A33, SLC25A53, SLC29A4, SLC2A3, SLC35D3, SLC35E4, SLC39A4, SLC66A3, SLC9A9, SLCO3A1, SLCO4A1, SMAD3, SMAP1, SMYD1, SNAI3, SNTB2, SNX18, SOCS2, SOCS3, SOS2, SOWAHC, SPRY1, SRCIN1, SSH1, ST14, ST3GAL4, STARD10, STARD3NL, STK32C, STK39, SUB1, SUCO, SULT2B1, SUSD3, SWAP70, SYTL2, TAMALIN, TBC1D2, TBKBP1, TBL1XR1, TCIRG1, TEX15, TGIF1, THEMIS2, TJP2, TKTL1, TMBIM1, TMED5, TMEM154, TMEM171, TMEM191C, TMEM198, TMEM65, TNFRSF13C, TNFRSF1B, TNFSF9, TPPP3, TREX1, TRIM36, TRIM62, TRIP4, TRPC1, TRPS1, TSPAN2, TSPAN31, TTC7B, TUBB4A, UAP1L1, UNC119, UNC119B, USP48, VAX2, VCL, VIM, VPS54, VSIG10L, XDH, YBX3, ZBTB1, ZBTB42, ZC3H12A, ZCCHC18, ZFAND2A, ZFP3, ZFP69, ZYX

Column: pone.0272017.s003.xlsx-Day5_1_4_Top_F-EPSTI1
Caption: to regulate them. A full list of genes for each path is provided in **S3**  Tables of genes in each path of the Adrb2+/+ SMARTS model.(XLSX)  Click here for additional data file
Genes (78): ACSBG1, ADAM8, ALCAM, ATXN1, CD28, CERKL, CHSY1, CMKLR1, COBLL1, CX3CR1, CXCR6, CYSLTR2, DENND1B, DENND4A, DOCK5, DUSP14, DUSP4, ENDOD1, ERRFI1, FCGR2B, FUT8, GNA15, GNG2, GPR183, GZMM, HIP1R, HS3ST3B1, IFITM1, IL2RB, IRF4, ITGA4, KLRG1, LAMC1, LANCL3, LPAR5, LTK, MAP3K8, MDFIC, MX1, MYO1F, NBEAL2, NCCRP1, NFKBIZ, NR4A2, NRARP, NT5E, NTNG2, PDGFB, PIM1, PLCD1, PMAIP1, POGK, PRR13, RALGDS, RASGEF1B, RHOC, RXRA, S1PR5, SDCBP2, SERP2, SLC22A15, SLC4A7, SLC9A7, SMIM3, SOAT2, SPRY2, ST3GAL6, STX11, TIGIT, TMEM163, TMEM37, TNF, TNFAIP8, TNFSF14, TTC39B, XYLT1, ZBTB7B, ZEB2

Column: pone.0272017.s003.xlsx-Day7_-0_8_Bottom-PGLYRP2
Caption: to regulate them. A full list of genes for each path is provided in **S3**  Tables of genes in each path of the Adrb2+/+ SMARTS model.(XLSX)  Click here for additional data file
Genes (829): AAGAB, AAMDC, ABCB6, ABCC5, ABHD8, ABTB2, ABTB3, ACAA2, ACAD10, ACAD11, ACAT1, ACP5, ACSS2, ACTN2, ACYP1, ADD1, ADGRA3, ADGRB2, ADI1, ADSS1, AEN, AFAP1, AFF1, AHDC1, AIG1, AKAP12, AKT1S1, AKT3, ALDH3B1, ALDH4A1, ALG1, ALG2, ALKBH7, ALOX12, AMPD3, ANAPC16, ANKRD13B, ANKRD55, ANPEP, AQP9, ARC, ARF3, ARF4, ARHGAP23, ARHGAP29, ARHGEF11, ARHGEF25, ARL10, ARL2, ARL5C, ARPC5L, AS3MT, ASCC1, ATG14, ATP6V0A1, ATP8A1, ATXN10, ATXN2, ATXN7L3B, B3GALNT2, BACE1, BAG3, BAHD1, BBS9, BCAT2, BCKDHA, BCKDHB, BCL7A, BCL7B, BCL9L, BCOR, BCORL1, BDH1, BEND4, BET1, BICDL1, BID, BLOC1S5, BMF, BOLL, BPGM, BRAT1, BTBD2, C12orf57, CACNA2D4, CAMKK1, CANT1, CARD6, CARD9, CASD1, CASP6, CBX2, CBY1, CCDC28B, CCDC88A, CCDC90B, CCDC91, CCL22, CCM2, CCNJL, CD180, CD2AP, CD320, CD36, CD3G, CD40LG, CD8B, CD9, CD96, CDC42SE2, CDH24, CDK19, CDK20, CDR2L, CEP131, CEP19, CEP57L1, CEP68, CERS6, CHCHD3, CHCHD6, CHCHD7, CHMP3, CHRNB1, CHRNB2, CHST1, CHTF8, CHURC1, CKB, CLIP1, CLIP2, CLYBL, CNP, CNST, COA5, COA8, COASY, COL23A1, COLGALT1, COLQ, COMMD9, CORO1A, COX14, COX7A2L, CPM, CPQ, CREB3L2, CREBL2, CRTC1, CRTC3, CSF2RA, CSNK1E, CST3, CSTF2T, CTDSP2, CTNNBL1, CTSH, CTTN, CTU1, CUL7, CYB561D1, CYB5A, CYBB, D2HGDH, DAND5, DAP, DBP, DCAF4, DCUN1D2, DEGS2, DET1, DEXI, DGCR6, DGKD, DMAC1, DNAH8, DNAJA3, DNAJB14, DNAJC27, DNAJC28, DPH1, DSTYK, DTWD1, DUSP28, DUSP6, DVL2, DYRK1A, EAF2, EARS2, EDC3, EEF1A1, EEF1G, EGR1, EGR2, EHD1, EID2, EID2B, EIF1B, EIPR1, EMC10, EMC9, EMILIN1, ENC1, ENDOG, ENDOV, ENTREP3, EPC1, EPDR1, ERCC8, ETS2, ETV3, EXOSC6, F13A1, F2RL1, FAHD1, FAM174B, FAM78A, FAS, FASTKD5, FBXO10, FBXO17, FBXO46, FBXO9, FCGRT, FGD2, FITM2, FKBP11, FLT3, FOCAD, FOXK1, FOXO3, FPGS, FRAT2, FRMD6, FRMD8, FSCN1, FTO, FUNDC1, FXYD7, FYTTD1, GADD45GIP1, GALNS, GALNT2, GALNT6, GATB, GATD1, GBP2, GEMIN4, GFER, GFOD2, GGA2, GGT1, GID4, GIT2, GLTP, GLYCTK, GNA12, GNAS, GNB4, GORASP1, GP5, GPRASP3, GRAP2, GRHPR, GRIFIN, GRK6, GSTK1, GTF2IRD2, GTF3C4, GUCD1, GYS1, H2AZ2, H2BC21, H6PD, HACD1, HACL1, HACL2, HAGH, HARBI1, HCK, HDAC4, HDAC5, HDAC8, HECTD2, HEMGN, HEMK1, HES1, HES6, HEXA, HEY1, HGH1, HIVEP3, HMG20A, HMGN1, HMGXB3, HPCAL1, HPN, HS1BP3, HSBP1, HSD17B10, HSD17B11, HSD3B7, HSPBP1, HSPE1, HVCN1, ICAM4, IFT88, IGSF23, IKBKE, IKZF1, IKZF2, IL16, IL1B, ILF3, INPP5A, INPP5B, INPP5F, IP6K1, IQCC, IRF2BP1, IRF8, IRGM, ISOC1, ITM2A, ITPRIP, IVD, JADE2, JAG2, KAT6B, KAT8, KCNA3, KCNC1, KCTD1, KCTD12, KCTD7, KDM4B, KDM5B, KEAP1, KEL, KHDRBS3, KIF3A, KIF7, KLF16, KLHDC2, KLHL22, KLHL25, KLHL3, KNOP1, KRCC1, KREMEN1, KTI12, L2HGDH, LAD1, LAMTOR2, LANCL1, LAPTM4B, LBH, LENG1, LGALS9, LHFPL3, LIG4, LIMD2, LIMK1, LIPE, LIPT2, LMAN2L, LMO4, LRP5, LRRC14, LRRC20, LRRC23, LRRC42, LRRC8A, LRRC8B, LRRC8C, LY6K, LY75, LY86, LYRM7, LZTS1, MACROD1, MAP3K10, MAP4K4, MAP4K5, MAP7, MARCKS, MBD3, MCAT, MCCC2, MCEE, MCFD2, MCOLN3, MCRIP1, MCRIP2, MCUR1, MEN1, MESD, METTL13, METTL16, METTL22, METTL8, METTL9, MFSD12, MGAT5, MGRN1, MGST3, MICAL3, MIDN, MIGA1, MINPP1, MOB3A, MOB3B, MOCS1, MON1A, MR1, MRM2, MRM3, MRPL30, MRPL34, MRPL38, MRPL49, MRPS6, MRRF, MRTFA, MSRA, MSRB2, MTA3, MTMR4, MTO1, MVB12B, MYO1D, N4BP2, NAA25, NAAA, NAPSA, NDRG2, NDRG3, NDUFB4, NENF, NFAM1, NFE2L1, NFU1, NFYA, NIPA1, NLE1, NME2, NOMO1, NOP10, NQO1, NR2C1, NRIP1, NSDHL, NSMCE1, NT5C2, NTHL1, NTPCR, NUAK2, NUCB2, NUDT14, NUDT16, NUMA1, NXPE2, OLIG3, OOSP1, OPA3, OPTN, ORAI2, ORMDL1, ORMDL3, OTULINL, OXLD1, P4HA1, PACS2, PAM, PAPSS1, PAQR7, PARP11, PBX2, PCBP1, PCBP3, PCCA, PCED1B, PCP4L1, PCYOX1, PDE3B, PDE5A, PDE6D, PDP2, PDRG1, PDZD4, PECR, PEMT, PEPD, PER2, PET117, PEX10, PEX3, PEX6, PFDN5, PFKFB4, PGAM5, PGAP3, PGPEP1L, PHC1, PHETA2, PHF10, PHF2, PHF23, PHPT1, PHTF2, PIGP, PIGU, PIGW, PIGX, PIK3R3, PIN1, PIP4K2A, PIP5K1B, PISD, PJA2, PLA2G4A, PLCB4, PLCL2, PLD4, PLEKHG2, PLIN2, PLPP6, PLXNA3, POGZ, POLD4, POLR1G, POLR3GL, POLR3H, POMT1, PPA2, PPDPF, PPIL3, PPM1F, PPP1R3B, PRDM11, PRDM2, PRELID2, PRKACA, PRKD2, PRKRA, PRPF40B, PRR12, PRSS50, PRSS53, PRTN3, PSAP, PSMG4, PTDSS2, PTGR3, PTPN14, PTPN6, PTPRF, PWP2, QDPR, QPCT, RAB11FIP1, RAB32, RABAC1, RACK1, RAD23A, RAD52, RAI1, RALB, RASGRP1, RASSF2, RBBP9, RBMXL1, RCBTB2, RCC1L, RCN2, RCOR1, RCOR2, RCSD1, RDH13, RDH14, RELT, RENBP, RETREG3, REXO4, RFX2, RHOH, RNF114, ROMO1, RORC, RPL12, RPL13, RPL14, RPL15, RPL18, RPL18A, RPL22L1, RPL23, RPL31, RPL32, RPL34, RPL35, RPL35A, RPL36A, RPL37, RPL37A, RPL38, RPL39, RPL6, RPL7, RPL8, RPLP0, RPLP1, RPLP2, RPS10, RPS11, RPS14, RPS15, RPS15A, RPS16, RPS19, RPS20, RPS21, RPS24, RPS25, RPS26, RPS3, RPS4X, RPS5, RPS7, RPS8, RPS9, RPSA, RRAGD, RRAS2, RTCB, RTL6, RUNX1, RWDD3, SASH3, SBK1, SCAMP1, SCAP, SCRN2, SDC1, SDHAF3, SEC11A, SEC22C, SELENBP1, SELENOW, SERTAD1, SFXN2, SH3BGRL2, SH3TC2, SIL1, SIPA1L1, SIRT5, SKAP1, SKAP2, SLC11A2, SLC22A17, SLC25A21, SLC25A27, SLC26A1, SLC26A6, SLC27A1, SLC29A3, SLC35G1, SLC39A3, SLC43A1, SLC44A1, SLC44A2, SLC66A2, SLFN5, SLX9, SMAD5, SMC4, SMIM11, SMIM12, SMIM13, SMIM5, SMIM8, SMOX, SNAP47, SNRK, SNX9, SOCS5, SPACA1, SPART, SPATA6, SPEN, SPHK2, SPI1, SPTBN1, SREBF2, SRSF12, SSBP2, ST3GAL1, ST3GAL3, ST3GAL5, ST8SIA6, STAMBPL1, STARD3, STAT1, STK4, STOML1, STX7, STXBP1, SUFU, SUSD1, SV2A, TADA2B, TANC1, TBC1D19, TBC1D8, TBCEL, TBL1X, TCEAL8, TCEANC2, TCF12, TCF20, TCOF1, TCTA, TCTN1, TDRKH, TENT5C, TERF2, TET3, TEX261, TFCP2, THAP11, THEM6, THUMPD2, TIAM1, TIMM21, TM7SF2, TMEM106C, TMEM129, TMEM147, TMEM176A, TMEM18, TMEM185B, TMEM186, TMEM216, TMEM229B, TMEM230, TMEM41A, TMEM42, TMEM59, TMEM60, TMEM80, TNFRSF14, TNFRSF17, TNFRSF1A, TNIK, TNK1, TNS1, TOM1L1, TP53, TPCN1, TPT1, TRAPPC12, TRAPPC6A, TREML1, TRERF1, TRIM56, TRIM8, TRNP1, TRPC4AP, TSACC, TSEN2, TSNAX, TSPAN13, TSPAN14, TSPAN3, TSPO2, TSR2, TUBA4A, TUSC1, TUSC3, TUT1, TWF2, TWNK, TXK, TXN2, TXNDC15, UBAC2, UBE2R2, UBL4A, UBOX5, UBTD1, UFSP1, UQCC5, UROS, USP11, UTP25, UVRAG, VAMP5, VANGL2, VCPIP1, VEGFB, VKORC1, VMAC, VPS13D, VWA5A, WASHC3, WDFY2, WDR4, WDR41, WDR6, WDR73, WDR74, WDR89, WHRN, WIPI1, XYLT2, ZBTB12, ZBTB18, ZBTB38, ZC4H2, ZCCHC12, ZDHHC14, ZEB1, ZFP1, ZFP30, ZNF260, ZNF512B, ZSCAN10, ZSCAN2, ZXDC

Column: pone.0272017.s003.xlsx-Day7_-0_8_Top-SCP2
Caption: to regulate them. A full list of genes for each path is provided in **S3**  Tables of genes in each path of the Adrb2+/+ SMARTS model.(XLSX)  Click here for additional data file
Genes (280): ABHD11, ABI3, ACOT2, ACP6, ACSL1, ADGRL1, ADPGK, AFF3, AGRN, AKAP11, AKAP8L, ALAS1, ALDH6A1, ANGPTL6, ANKS1A, APOBEC1, ARHGAP35, ARHGEF1, ARID2, ARMC8, ATAD3A, ATG9A, AVEN, AVPR2, BAMBI, BBS2, BLNK, BPTF, BRPF3, BTBD6, BZW2, CACNB1, CAMSAP1, CARNS1, CASTOR2, CBARP, CCDC137, CD163, CD79A, CD79B, CDON, CELSR1, CEP164, CEP97, CFP, CIC, CLCN2, CNNM3, COL11A2, COL20A1, CRACR2A, CRY2, CSNK1G2, CSRNP2, CTSG, CXCR4, CXCR5, CYB5R5, CYP2S1, DCAF11, DENND1A, DGKA, DNAJB1, DNAJB2, DNAJB5, DOK3, DYRK2, EBI3, EGLN2, ELMOD3, ENO3, EOMES, EPB41, EPS15L1, ERF, ERP27, ETNK1, EVI5L, EXOG, EXOSC5, FAM53B, FCHSD2, FCMR, FCRLA, FDX2, FGFRL1, FOXO1, FOXP1, FRY, FYB1, GAA, GDF3, GDPD3, GGA3, GNE, GPRASP1, GPSM3, GPT, GRAMD4, GSTM1, GTF2I, H2AC20, HMBOX1, HSD17B8, ICE2, ID1, IDUA, IFT172, IGFLR1, IKBKB, IL36R, INAFM1, INSR, IPO4, IQCB1, IRGQ, ITGA6, ITPR2, JMJD4, KAT2A, KCNN4, KIF3C, KLF13, KMT2C, KRABD3, LDB1, LDLRAP1, LEPROTL1, LETM2, LRATD2, LRRC1, LRRC24, LRRC71, MAN2A2, MAP3K1, MAT2A, MBD5, MDC1, MEF2B, MEPCE, METAP1D, MIPOL1, MLH3, MRM1, MS4A1, MSL2, MYBBP1A, MYC, NAGLU, NAIF1, NCKAP5L, NCOA3, NDUFAF4, NOC2L, NOP2, OGFOD3, OTUD1, PAN3, PANK4, PCGF6, PDCD11, PEX26, PHB1, PHF20, PIP5K1C, PJA1, PKD1, PLCG1, PLEKHA6, PLEKHA7, PLP1, POLR1B, POU6F1, PPAN, PPARGC1B, PPM1H, PPM1L, PPP1R10, PPP1R3F, PPRC1, PPTC7, PRKACB, PRKCH, PRKD3, PRMT3, PRPS2, PRSS2, PRXL2B, PUM1, PUS3, PUS7, PXK, QTRT2, RAB11FIP3, RAB2B, RAB40C, RAD9B, RALGPS1, RAPGEF4, RASGRF2, RCL1, RETSAT, RFTN2, RFX7, RIC8B, RIGI, RNF145, RNF167, RNF38, RPP38, RRP9, RSBN1, S100PBP, S1PR1, SARAF, SETD1B, SETD7, SETX, SEZ6L2, SHISA5, SHPK, SIAH1, SIK1, SLC17A9, SLC39A11, SLC40A1, SMURF1, SMYD3, SNAI1, SNX29, SNX30, SOS1, SPRYD4, SRPK2, SUGP2, SUOX, SYNJ2, SYNRG, TAF1C, TAF4B, TAPT1, TASOR2, TBC1D2B, TECPR1, TGFBR2, THADA, TIMM10, TK2, TLR1, TMEM120B, TMEM260, TOM1L2, TRIM44, TRMT1, TSR1, TTC13, TTC27, TUBA1A, UBE2H, UBE3D, URB1, USP21, USP24, USPL1, UTP20, WDR43, WDR46, WFIKKN1, WIZ, WSCD2, XPC, YEATS2, ZDHHC1, ZDHHC9, ZHX2, ZHX3, ZMAT1, ZMYND11, ZMYND8, ZYG11B

Column: pone.0272017.s008.xlsx-Sheet1-WT_Path_G_only
Caption: path G were included in the split path E in Adrb2-/- cells (Fig 5B, **S8 Table**)  Table of genes included in unique and shared paths by Venn analysis.(XLSX)  Click here for additional data file
Genes (5): ANXA2, BSPRY, MYADM, PRDM1, XCL1

Column: pone.0272017.s008.xlsx-Sheet1-WT_Path_F_only
Caption: path G were included in the split path E in Adrb2-/- cells (Fig 5B, **S8 Table**)  Table of genes included in unique and shared paths by Venn analysis.(XLSX)  Click here for additional data file
Genes (56): ACSBG1, ADAM8, ALCAM, ATXN1, CD28, CERKL, CHSY1, CMKLR1, CYSLTR2, DENND1B, DENND4A, DUSP14, DUSP4, ENDOD1, EPSTI1, ERRFI1, GPR183, HIP1R, HS3ST3B1, IFITM1, IL2RB, IRF4, ITGA4, LAMC1, LANCL3, LPAR5, LTK, MAP3K8, MX1, MYO1F, NBEAL2, NFKBIZ, NRARP, NTNG2, PIM1, PLCD1, PMAIP1, PRR13, RALGDS, RASGEF1B, RHOC, SDCBP2, SERP2, SLC22A15, SLC4A7, SLC9A7, SMIM3, SPRY2, ST3GAL6, STX11, TMEM37, TNF, TNFAIP8, TNFSF14, TTC39B, XYLT1

Column: pone.0272017.s008.xlsx-Sheet1-WT_Path_G_KO_Path_E
Caption: path G were included in the split path E in Adrb2-/- cells (Fig 5B, **S8 Table**)  Table of genes included in unique and shared paths by Venn analysis.(XLSX)  Click here for additional data file
Genes (72): ADAM19, AHNAK, ANXA1, ATP2B4, BHLHE40, CASP1, CASP4, CCL3, CCL4, CCL5, CCR2, CCR5, CPNE7, CTLA4, CXCR3, DAPK2, EMP1, ESM1, FASLG, GALNT3, GZMA, GZMB, GZMK, HEATR9, HIP1, HOPX, ICOS, IFNG, IL18R1, IL18RAP, ITGA1, ITGAM, ITGAX, ITGB1, KCNK5, KLRC1, KLRC2, KLRC3, KLRK1, LAG3, LGALS1, LGALS3, LILRB4, MAPRE2, NCALD, NIBAN1, NIBAN2, NRP1, OSBPL3, PDCD1, PGLYRP1, PIK3AP1, PLEK, PPM1J, RAP1GAP2, RGS1, RGS16, RORA, RUNX2, S100A4, S100A6, SERPINB9, SLAMF7, SMPDL3B, SNX10, SYTL3, TBX21, TTC39C, UTF1, WFIKKN2, ZBTB32, ZDHHC2

Column: pone.0272017.s008.xlsx-Sheet1-WT_Path_F_KO_Path_E
Caption: path G were included in the split path E in Adrb2-/- cells (Fig 5B, **S8 Table**)  Table of genes included in unique and shared paths by Venn analysis.(XLSX)  Click here for additional data file
Genes (23): COBLL1, CX3CR1, CXCR6, DOCK5, FCGR2B, FUT8, GNA15, GNG2, GZMM, KLRG1, MDFIC, NCCRP1, NR4A2, NT5E, PDGFB, POGK, RXRA, S1PR5, SOAT2, TIGIT, TMEM163, ZBTB7B, ZEB2

Column: pone.0272017.s006.xlsx-Day0_0_0_Bottom_H-Day_0_split_at_0_0_Bottom_path; pone.0272017.s006.xlsx-Day0_0_0_Center_B-Day_0_split_at_0_0_Center_path; pone.0272017.s006.xlsx-Day0_0_0_Top_A-Day_0_split_at_0_0_Top_path; pone.0272017.s006.xlsx-Day4_-1_2_Bottom_K-Day_4_split_at_-1_2_Bottom_path; pone.0272017.s006.xlsx-Day4_-1_2_Center_J-Day_4_split_at_-1_2_Center_path; and 29 more
Caption: each path in Fig 3A, and a complete list is provided in S5 and **S6**  Tables of transcription factor predictions for each path of the Adrb2-/- SMARTS model.(XLSX)  Click here for additional data file
Genes (535): AATF, ACTL6A, AEBP1, AEBP2, AFF1, AFF3, AFF4, AHCTF1, AHR, AR, ARID1A, ARID1B, ARID2, ARID3A, ARID3B, ARID4A, ARID4B, ARID5A, ARID5B, ASCC1, ASF1A, ASF1B, ASH1L, ASH2L, ATAD2, ATF2, ATF3, ATF4, ATF6, ATF6B, ATF7, ATF7IP, ATOH1, BACH1, BACH2, BAG1, BATF, BATF3, BAZ1A, BBX, BCL11A, BCL11B, BCL3, BCL6, BCL6B, BCLAF1, BCOR, BHLHE40, BHLHE41, BMAL1, BPTF, BRD7, BRD8, BTAF1, BUD31, CARF, CARM1, CBFA2T3, CBX1, CBX2, CBX3, CBX4, CBX5, CBX7, CBY1, CCNT2, CEBPA, CEBPB, CEBPD, CEBPE, CEBPG, CEBPZ, CHD3, CHD7, CHD9, CHURC1, CIITA, CITED2, CLOCK, CNBP, COPS2, CREB3, CREB3L1, CREB3L2, CREBBP, CREBL2, CREG1, CREM, CSRNP1, CTBP2, CTCF, CUX1, DACH1, DDX3X, DMTF1, DNMT1, DNMT3A, DPY30, DTX1, DTX3L, E2F1, E2F2, E2F3, E2F4, E2F6, E2F7, E2F8, EBF1, ECSIT, EED, EGR1, EGR2, EGR3, EHF, ELF1, ELK3, ELK4, ELOF1, ENO1, ENY2, EOMES, EPAS1, ERG, ESR1, ETF1, ETS1, ETS2, ETV1, ETV3, ETV5, ETV6, EYA1, EYA2, EZH1, FHL2, FLI1, FOS, FOSB, FOSL2, FOXC2, FOXD3, FOXD4, FOXE3, FOXJ2, FOXJ3, FOXK1, FOXL1, FOXM1, FOXN2, FOXN3, FOXO1, FOXO3, FOXO4, FOXP1, FOXP2, FOXP3, FOXP4, FOXS1, FUBP1, FUS, GABPB1, GATA1, GATA2, GATA3, GATA4, GATA6, GFI1, GFI1B, GLIS2, GPBP1, HAT1, HBP1, HCFC1, HDAC1, HDAC10, HDAC2, HDAC3, HDAC4, HDAC5, HDAC6, HDAC7, HDAC9, HES1, HES6, HHEX, HIC1, HIF1A, HIF3A, HIVEP1, HIVEP2, HIVEP3, HLF, HLTF, HLX, HMGA2, HMGB1, HMGB2, HMGN3, HNF4A, HOXA6, HOXA7, HOXA9, HOXB3, HOXB7, HOXC4, HOXD8, HSF2, ID1, ID2, ID3, IKZF1, IKZF2, IKZF3, IKZF4, ILF3, INSM1, IRF1, IRF2BP2, IRF3, IRF4, IRF5, IRF6, IRF7, IRF8, IRF9, ITGB3BP, JDP2, JMJD1C, JUN, JUNB, JUND, KAT2A, KAT6A, KCNIP3, KDM1B, KDM2B, KDM3A, KDM5A, KDM5B, KDM5D, KDM6A, KDM6B, KLF1, KLF10, KLF12, KLF13, KLF15, KLF2, KLF3, KLF4, KLF6, KLF7, KLF8, KLF9, KMT2A, KMT2C, KMT2E, L3MBTL2, LCOR, LDB2, LEF1, LMCD1, LMO2, LMO4, LPP, LRRFIP1, LYL1, LZTR1, MAF, MAFB, MAFF, MBD2, MECOM, MEF2A, MEF2C, MEF2D, MEIS1, MEIS2, MEIS3, MEOX1, MEOX2, MGA, MITF, MLLT3, MLXIP, MORF4L2, MSC, MSL3, MSX1, MTA1, MTF2, MXD1, MXD4, MYB, MYBL1, MYBL2, MYC, MYCBP, MYCL, MYCN, MYEF2, MYNN, MYSM1, NAB1, NAB2, NCOA2, NCOA3, NCOA4, NCOA5, NCOA7, NCOR1, NFAT5, NFATC1, NFATC2, NFATC3, NFATC4, NFE2, NFE2L1, NFE2L2, NFIA, NFIB, NFIL3, NFIX, NFKB1, NFKB2, NFKBIA, NFKBIE, NFYA, NFYB, NKRF, NOLC1, NOTCH3, NPAS2, NPAT, NPM1, NR1D1, NR1D2, NR1H3, NR2C1, NR2F2, NR3C1, NR3C2, NR4A1, NR4A2, NR4A3, NR5A2, NSD2, NSD3, PA2G4, PADI4, PATZ1, PAWR, PAX1, PAX5, PBRM1, PBX1, PBX2, PBX3, PCGF2, PFDN1, PHB2, PHF1, PHF21A, PHF5A, PHTF1, PIAS1, PIAS3, PKNOX1, PKNOX2, PLAG1, PLAGL1, PML, PNN, POU2AF1, POU2F1, POU2F2, POU2F3, POU4F2, POU6F1, PPARD, PPARG, PRDM1, PRDM5, PRDM9, PRMT5, PRMT7, PROX1, PRRX1, PTTG1, PURB, RARA, RARB, RARG, RBBP4, RBBP7, RBL1, RBL2, RBPJ, RCBTB1, RCOR2, REL, RELB, RERE, REST, RFX3, RFX5, RFX7, RLF, RNF141, RNF2, RORA, RORC, RREB1, RUNX1, RUNX2, RUNX3, RUVBL1, RUVBL2, RXRA, SALL2, SAP18, SATB1, SCMH1, SETDB2, SKIL, SMAD1, SMAD2, SMAD3, SMAD4, SMAD5, SMAD7, SMAD9, SMARCA2, SMARCA5, SMARCB1, SMARCC1, SMARCD1, SMARCD2, SMARCE1, SMYD1, SMYD3, SNAI2, SNAI3, SOX13, SOX14, SOX18, SOX21, SOX30, SOX4, SOX5, SOX7, SOX9, SP100, SP110, SP140, SP3, SP4, SPI1, SPIB, SPIC, SREBF2, STAT1, STAT2, STAT3, STAT4, STAT5A, STAT5B, STAT6, STRN3, SUPT20H, SUV39H1, SUV39H2, SUZ12, TAF1, TAF11, TAF1A, TAF2, TAF4B, TAF9, TBX21, TBX6, TCEAL8, TCF12, TCF15, TCF19, TCF20, TCF25, TCF3, TCF4, TCF7, TCF7L2, TEAD1, TEAD2, TFDP1, TFDP2, TFEB, TFEC, TGIF1, THRA, TLE5, TOX, TP53, TRERF1, TRIM14, TRIM25, TRIM28, TRPS1, TSC22D1, TWIST1, TWIST2, UHRF1, VDR, VEZF1, WDR5, WWTR1, XBP1, YBX3, YEATS4, ZBTB16, ZBTB25, ZBTB33, ZBTB38, ZBTB7A, ZBTB7B, ZEB1, ZEB2, ZFHX3, ZFP36L2, ZFPM1, ZGPAT, ZHX1, ZHX2, ZMYND11, ZNF219, ZNF318
